Source: Rummagene, which extracts columns of genes from supplementary tables. Genes are given as human symbols even where the study used another organism, and not in the table's order.

Genes (41): SHANK2, LNX2, SCRIB, GORASP2, MAST1, MAST2, FRMPD4, SHANK1, PSMD9, DLG4, ARHGAP21, PDZD7, RIMS2, PDZK1, PARD3B, CNKSR3, NHERF2, MAGI3, PDZD4, TIAM2, PARD3, DLG2, SNX27, SNTB1, MAGI2, SYNJ2BP, GIPC3, MPDZ, DLG1, MAGI1, PDLIM1, ARHGEF12, PDZD2, NHERF1, PDZRN3, TJP3, PALS1, PCLO, SHANK3, HTRA1, WHRN
Column: 41598_2021_Article_82751.nxml--Proteins
Caption: NS5 PBM we used an in vitro automated high-throughput chromatography assay called holdup (Fig. 2A)**1**  List of PDZ proteins obtained by the two high-throughput Holdup and N2H methods with their descriptions, their number of PDZ domains, and their values obtained by these two methods (mean ± SD): binding intensity profiles for the PDZome revealed by holdup assay and NLR(NS5) – NLR(NS5∆PBM) obtained by N2H methodARHGAP21ARHGEF12CNKSR3DFNB31DLG1DLG2DLG4FRMPD4GIPC3GORASP2HTRA1LNX2MAGI1MAGI2MAGI3MAST1MAST2MPDZMPP5NHERFNHERF2NHERF3PARD3PARD3BPCLOPDLIM1PDZD2PDZD4PDZD7PDZRN3PSMD9RIMS2SCRIBSHANK1SHANK2SHANK3SNTB1SNX27SYNJ2BPTIAM2TJP3

Paper: PMC7865074
